Paper: PMC11981763
Source: Rummagene, which extracts columns of genes from supplementary tables. Genes are given as human symbols even where the study used another organism, and not in the table's order.

Column: mmc2.xlsx-Table_S3-Unnamed_6
Genes (14): H3C2 H2AC14 H2AZ1 H1-5 UBE2C H2AC16 RRM2 H1-1 H4C3 H2AC11 H1-3 HMGB1 TUBB C1QB

Column: mmc2.xlsx-Table_S4-Unnamed_6
Genes (1748): SEM1 RPL3 PIBF1 THBS2 SFN WIPF1 SLC25A6 TBL1XR1 CD81 MARCKS LHFPL6 AURKAIP1 R3HDM2 PCMTD1 SPTLC1 RPL22L1 LGALS1 XBP1 NFAT5 NIPBL MT1E SLMAP CDC42 LAMA2 SELENOS TOMM7 LSAMP UBE2I JTB CXCL14 S100A16 SULF2 MICU1 PDAP1 RPL23 GDI2 MESD NAMPT SGK1 IFI6 RPN2 ATP6AP2 NAA38 RPA2 NNMT MRPL3 ANTXR1 ATP5ME ABL2 ARHGAP10 GORASP2 NBDY ATP5MK BNIP3L MPZL1 FMNL2 DOCK1 LIMS1 NDUFA6 USP34 CPQ LRRFIP2 ZFP36 LDLRAD4 RPL22 SF3B1 ALKBH7 COL1A2 PSMA2 RPL41 GPCPD1 SPCS2 NDUFB4 FKBP3 ITCH DYM RPL9 MT-ATP6 KTN1 EXT1 SHOC2 POLR2J UBE2B FRMD6 CDH11 BTBD9 SNU13 POLR2L AOPEP NDUFB7 SPTAN1 YWHAZ SPARC ARF4 RAB6A RPL35 NDUFB11 RPL17 OCIAD1 MEF2A ARL15 ELF2 RTF2 TNFAIP3 PTBP3 ARPC5 CLEC11A NBL1 NDUFA11 FOS UGCG YAP1 LAMP2 PITPNC1 LRMDA UBE2E3 DAD1 COL12A1 SPCS1 PRDX6 HINT1 GSTO1 CSNK2B BABAM2 IRF1 SELENOM EIF1AX TMEM176B AKR1A1 EBF1 RAB31 POLR2E ROMO1 RUNX1 RBIS PPP2R5E TMX4 ATP6V1F PTBP2 PTPRK CDKAL1 PDLIM2 PARD3B RPS13 MAGI2 NUCB2 NRBP1 FOXO3 SSB GSN DCTD S100A11 YBX3 PTPRM MOXD1 RAB34 COL6A3 UQCRQ TRA2A NDUFB2 SH3BGRL3 MDH1 H3-3A CTSC CNIH4 TMEM50A OSTC SERPINF1 SNW1 STAG1 PHF20 PSMA6 RPL7 RPS24 IL32 RALA RPL30 GPM6B PHF21A COL5A1 LOX ASPH ATXN2 MAML2 WDR1 SLIRP PNRC1 RBM3 PSMB1 SPATS2L VDAC3 LMAN1 CAMK2D CALR KAZN SH3RF3 MXRA7 RPS23 OSBPL10 PRDX1 CAPZA1 UBA52 ZFP36L2 SGIP1 SERINC3 NPC2 SERPINB1 CLIC1 ROCK1 CCNH SQSTM1 PLGRKT NAV3 PEAK1 TRAM1 IER2 AEBP1 ARID5B ERH CCT4 PLAU PDGFC CXCL12 RPS27L COX6B1 TNFRSF12A PTPN13 EMC3 RUNX2 PITPNB HEXB C1S PCM1 MRC2 PPIB ITGB1 QKI GPC6 OLFML3 HSBP1 HMGN2 SEC61G PLEKHG1 DDX5 ADNP YPEL5 PABPC1 FNDC3B CCNY NDUFB3 HNRNPH3 TSG101 UACA HSP90AB1 TUBA1B ADK GSK3B RCN2 STK3 RPS3 SMC5 MLF2 LSM5 ZMYM4 PAPOLA FBLN2 FLNA EDF1 STK17B HMGB1 NDUFAB1 MRPL18 LMCD1 GLUL GADD45A PSMB5 ERC1 ISLR NREP CCND1 ARCN1 SEC11A AKT3 SERPINH1 TOMM20 FAF2 UBL3 RPL4 PDLIM1 WLS GPHN ANAPC11 MAP4 RPL15 COX7B CEBPB MRPS6 SPG21 SRRM2 ACTG1 ANKH CTNND1 ELF1 RRBP1 GAPDH ARIH1 FBLN1 CNRIP1 ARPC2 SPAG9 DLG1 NDUFB8 PRMT1 PRDX2 MAN2A1 RWDD1 HLA-A VAPA BZW1 FOXO1 ATOX1 LEPR ACTN1 HNRNPK EGFR TBCB ANKIB1 ARHGAP32 FN1 TOMM5 LMO7 CLTC ANAPC13 TNFAIP6 MT1X MAP3K5 PCOLCE MIF SFRP4 XG RPL18 DST SOX4 ASH1L PPIC VMP1 RPL5 ATP5PB NCOA7 CRIM1 NRIP1 RNF149 STRAP AUTS2 PHF3 NME3 SEPTIN7 UBR2 PTMS FCGRT PPA1 POSTN VIM CAST RSRP1 RBMS3 USO1 IFNGR1 NSD3 TPM4 FBXW7 TANC2 HSPA8 OS9 DLG2 SETD2 PSMC5 ATP5MJ FGFR1 TIMP1 CCL2 PTN ADAM12 SRSF9 GAS7 WDR70 KRT6A RPS8 EIF4G2 MYOF POLR2F TMA7 CD59 DDT RO60 ARHGAP21 IFITM2 USP22 DAP ECE1 GTF2I TPM3 CALU LDHA EIF5 GAS6 ADAM17 GGT5 HERPUD1 THOC2 PPP3CA MT-CYB RAB5C CDC42BPA RPS5 YPEL3 FCHSD2 RPL14 HNRNPR ZFP36L1 PDIA6 TMEM14A C5orf15 MPHOSPH8 SDK1 NUCB1 MTDH LAPTM4A CCN1 ITGB5 GADD45GIP1 SUGCT TGFBI RCN1 MRPL51 RPS19 SNRPB2 ZBTB20 ZNF706 MAP1B PDGFRL SNX9 UBE2L3 ATP5F1E CLINT1 RDX BUD31 RASAL2 TMEM14C ANKRD10 FOSB BRK1 PUM1 RPL27A RHOB DDX1 MGST3 PGLS NACA RIN2 CHMP5 FBXL5 COL1A1 ZEB1 ARPC1B PDZRN3 ARL2BP DBI FYTTD1 ZNF148 EEF1G RPS17 CHMP2A C1R KRT10 SPECC1L PSMG2 BEX3 NDUFS8 MICOS13 ERP44 RHOA GOLGB1 RPL11 GASK1B HNRNPA3 HSPA1A BLOC1S1 MZT2B XRN2 ATP5MC1 SPON1 FUS RASGRF2 TMEM167A CTSZ IFT20 MT-ND2 REEP5 ANXA5 SNRPD2 SEC63 CAPG PPP1R12A MRPL32 SDF2 STX7 VGLL4 CST3 NALF1 CTSL NFKB1 SSBP1 RPS2 VKORC1 PARVA CMTM6 GOLPH3 TSPAN4 PPP2R1A VPS35 TAGLN ISCU CD55 CYTH3 IGFBP7 ARFGEF1 ATP6V1E1 HLA-B PCNX1 CBX3 COL6A2 CYBRD1 GRN LSM14A TMEM205 CCPG1 NDUFC2 CAPZB RRAS CSDE1 UBB LUM NUDC DIP2C TBCA CRIP1 RUNX1T1 PDS5A BRI3 COPZ2 CADM1 ARLN SLC44A1 UQCRH GOLM1 RPL19 SMC3 TSC22D3 PBX3 NDUFA8 CNBP TMEM176A PLAUR SUB1 WDFY3 UFD1 RSRC1 B4GALT1 S100A2 JUN RPS14 EIF1B EIF2S2 ZBTB1 CUL3 RPL10 TANC1 NFKBIA NID1 IGF1R LRP1 STAT2 SRP14 CELF2 ATP5F1C VPS26A YME1L1 CTSK LAMTOR4 EFEMP1 ATF4 C19orf53 OXR1 SPPL3 PRKD1 NTM SUSD6 ELOC DGUOK DNAJC10 SP100 FBXL7 PSME4 TAOK3 GLT8D2 CUTA RPS25 SLK EMC7 SGCD GLT8D1 EIF4A2 UBR5 GLI3 DNAJA1 CADPS2 P4HA2 TWSG1 TGFB3 NAALADL2 MINDY2 NDUFB1 RPL29 DNAJC8 ITGBL1 COX6C PDE4D EAPP MIER1 IFT57 EPSTI1 DHRS7 UROD SF3B5 EIF5A SDF4 TOX4 DIAPH2 IDS DARS1 TRIM22 COX5B YBX1 MYLK CDC37 FILIP1L AFF4 ARL6IP5 ZNF644 WNT5A MAP4K4 LEPROTL1 VDAC1 ATP6V1G1 NCOR1 SRSF5 CELF1 HSPH1 GLIS3 CD9 SRSF11 STK24 ELOB BCLAF1 RPL26L1 FKBP9 HNRNPD PFDN1 ANAPC16 LY6E PPP6R3 WASL PDIA3 SKP1 MBNL1 S100A9 SUMO1 SRSF7 EDIL3 SRRM1 GOLT1B TPM2 DYNC1I2 UQCR10 RPL23A EGR2 XRN1 WWTR1 TAF15 CLEC2B FAU DECR1 RPS4X CHCHD2 CDK13 CD63 GALNT1 BMPR2 COL8A1 BAZ2B DOCK5 CXCL2 SRSF3 GPX7 MYO9A NDUFA1 RAPGEF2 SOX5 NME4 PDCD10 RGCC SEMA3C PRRX1 AUP1 KLF6 FOXN3 CFDP1 SEC31A RTL8C OSBPL9 UBE2H RAC1 NFIC SBDS NDUFS5 CFL1 LAMTOR5 WASHC3 PRKDC FNIP1 ITM2B HP1BP3 FAS RNF115 MMP11 PSAP WWOX SSBP2 KRTCAP2 PCNP LPP IL13RA1 TRIO MAP3K2 SCFD1 SCMH1 ATP6V0E1 EGR1 TPT1 PTPRA FRG1 NFIB SYF2 FKBP7 ANXA2 PRDX4 SON HMGN3 SERPINE1 TRIP11 B2M C12orf57 CDK2AP1 CRISPLD2 PARD3 LMNA HSP90B1 TTC3 RBX1 CAP1 ZC3H15 PFN2 ZFAND3 SRSF2 TMEM87A TPI1 RPS12 EMC4 EHBP1 EMP1 APRT ASPN IFNGR2 TPST1 GJA1 BAX NAA50 PRSS23 MAP3K20 WNK1 IGFBP5 NOL7 CTSA XRCC5 SELENOK CIRBP MPG TTC17 TAOK1 STAT3 MT-CO1 PPIA AKAP13 NEDD8 CRBN PSMB6 HERC4 CEMIP2 RPL36AL PFDN5 FAM32A SPPL2A GNG11 EID1 ANKRD12 COPE RSRC2 CYBA GOLM2 SEPTIN2 PPCS CHCHD3 PSMD8 HMCN1 TMEM230 RPS15A PCSK5 HNRNPC CDC50A H2AJ SSR2 SOS1 RPLP1 ARID4B RARRES2 LOXL2 DHRSX CALM1 RBMS1 ENO1 REXO2 OAT IFI16 ZNF638 CACNA2D1 SMG6 MAGED2 STAU1 DUT CD99 MXRA5 SBF2 GPATCH8 DENND4A WAC RHOC RPL28 GUK1 LUC7L2 BHLHE40 RAB1A ACIN1 TENT2 ERBIN PKN2 COL4A1 MIB1 TAX1BP1 MT-ND1 SH3BGRL S100A8 EXOC4 COX5A TFPI EIF3K RPL32 ARHGAP24 CREBBP BCAP29 PICALM BRAF ADAMTS12 UBL5 RPS29 FARP1 FUT8 EFR3A ZNF292 UQCRB TIMM13 IFITM3 RPS3A CBX1 ATP6V0B DSTN CD82 P3H1 ASAH1 TCP1 NFE2L1 CCN2 TOP1 PTMA JAK1 COL3A1 CHURC1 FAP SND1 ATXN10 AFF1 RPS9 VPS28 ANKRD28 PBX1 SAP18 MYCBP2 STAG2 EVI5 APOD SERBP1 PDCD5 CAMTA1 HNRNPU RPLP2 NR4A1 KDELR1 NPM1 CFH RPS21 DLC1 RPL26 MRPS21 TMEM263 THY1 ECH1 SEC61B HSPA9 EIF4A1 ST13 PLS3 TAGLN2 CTTN SEC24D DNAJC3 BASP1 SAT1 EXOSC8 NKTR APLP2 AKAP12 STXBP5 OAZ1 CTSD VPS4B NCOA3 CUX1 TXNDC12 TCEAL4 MT-ND5 REEP3 MYO1E MYDGF USP47 RAB2A CLIP1 RPL35A SNRPD3 FNDC3A CDK14 RPL12 PFDN2 ESYT2 PTGDS RIOK3 SNED1 RECQL PDPN PSMA4 PJA2 NDUFC1 TRAPPC5 PBRM1 SELENOW LAMC1 MPV17 ZFPM2 TCF4 NFKBIZ ACTR3 SPATA13 BCAS3 PLP2 TANK FBXO32 ADD3 TMEM109 COX8A RPL34 FTO FAM177A1 SF3B2 RAB18 GNAS ERLEC1 DNAJC1 WSB1 ZFR ANP32B HNRNPA2B1 PRKCA CCDC80 TXN FBXL17 CNN3 RUFY3 RAB13 PSME2 TCEA1 CHD9 PPP1R14B ARPC3 CHPF CSNK1A1 NDUFA12 IGFBP6 ZNHIT1 TMEM98 ZC3HAV1 RAN MRFAP1 TMEM258 NDUFB10 C11orf58 CALD1 RPL36A JMJD1C AP2S1 CASK ID2 COX7A2L NBEAL1 NHSL1 UBE2E2 MED10 UFM1 RPL36 STMP1 PLOD2 JUND FMOD JUNB LAP3 HLA-C RPS11 SRPK2 KDELR3 PNKD GLS ADIRF THRAP3 MFSD1 COL10A1 ATRX IFI27L2 BICC1 ITGB1BP1 SLC39A7 COL11A1 S100A7 C1orf54 RPS6 MMP2 MFAP2 NEDD4 SAMD4A HLA-E MBNL2 MAP4K3 CSTB LAMTOR2 ARL1 STX8 MON2 SGCE ELOVL5 SET FIS1 GOLIM4 ENAH RPL10A PSMB8 EPS15 CXCL8 GABARAPL2 TBC1D5 RPL13 BIRC6 NOP10 COX6A1 TCTN3 TEAD1 TMSB10 NOX4 MARK3 SPATS2 LGMN RPL31 BLOC1S6 HIPK3 NDUFA13 AP3B1 CHMP2B KMT2E SERF2 HSPD1 DIO2 NSA2 RPLP0 PTEN UBE2V1 BGN OLFML2B KRT5 SETD5 RPL13A SYPL1 TNRC6A TXNL1 IK APBB2 RABAC1 PSMB2 RASD1 PHF20L1 PFN1 MRPS10 OPTN CBX5 RBM25 COX7A2 RERE TNFSF10 ARF1 BMPR1A IGFBP4 TXNDC15 COL5A2 RGS2 MFAP5 YWHAB RPSA HDDC2 MDFIC NME2 DYRK1A TOMM6 SSR3 KRT17 BBS9 NDUFA10 PSMC6 ANAPC5 AHI1 TNS3 SENP6 MTIF3 TSC22D1 GBP1 RABGEF1 DOCK4 CAVIN3 EXOC6B ERGIC2 ZEB2 CHN1 DENND2B CALM2 LTBP1 PSMA1 GINM1 PTTG1IP DPYD LIMA1 MED13L DNAJB6 FABP5 PCBP1 HACD3 STRN3 HSPG2 KPNB1 GPX8 HTRA1 SH3PXD2B CALCOCO2 NF1 P4HB NDUFB9 PGK1 ZCCHC7 SNX29 SYNE1 SNAI2 PPP1CB PARK7 GSTP1 MRPS14 MT-ND3 HSPA5 CAV1 ATP5PF MORF4L2 MDK COPB1 CLIC4 OGN SRP9 GNAI2 CD164 HOOK3 BBLN SMCHD1 PGRMC1 DYNLT1 PRELP SLIT2 FBXO11 PAIP2 APH1A ECHS1 PMEPA1 TMBIM6 DDR2 PAK2 NXN TPR TNRC6B PSMD11 HIVEP2 ARL6IP4 RORA MTPN KANSL1 CAVIN1 KIF26B UQCR11 PDZRN4 SUPT16H RPL27 HMGN1 RPL39 PRKG1 RPS27A TIMMDC1 LTBP2 RPL38 PTK2 SNRPC PIGT COG5 TYMP EIF3A RBM6 SETBP1 ENY2 ACTA2 CANX RND3 RB1CC1 GNAI3 SLC25A5 ATP6V0C GPNMB WTAP NRP2 ARID1B AP3S1 PRICKLE2 SMARCA1 MOB1A GABARAP VTI1A CYB5A NENF RPL6 WASF2 OMD MT-ND4 CD74 H2AZ1 PAM EEF2 GLO1 SFRP2 PDS5B HADHA FBN1 FOXP1 TMEM59 NAP1L1 MCL1 AK2 METAP2 ANXA11 KIFAP3 SSR1 PPP2CB ATP6AP1 IAH1 TCF12 FNBP4 DERL2 TUBB SELENOF LPAR1 SOD1 HSP90AA1 EPAS1 PCMT1 AGAP1 AXL TENM4 ERGIC3 ETV6 EIF3E MRTFA HBP1 PTS UBE2K S100A6 SIK3 SERPING1 TIMP2 CRYAB TXNIP KIAA1217 MYO1D NEXN SCPEP1 IRAK3 UBE2D3 RPL21 EMP3 AKAP9 DNAJB1 DRAP1 RPS10 TACC1 ITPR2 COPZ1 TMED2 VDAC2 TCF7L2 HECTD1 UBXN4 NHS CBR4 NPTN HSPA1B RCN3 ATP2A2 TRAM2 PTPRG MPC1 MRPL34 SKIL MLLT10 TSHZ2 TMEM165 MACF1 RPS18 RPL7A PTP4A2 TM9SF2 MAP1LC3B RBM8A LGALS3 NUCKS1 FAM114A1 KCND2 CYB5R3 RAB7A N4BP2L2 FAF1 GADD45B FTL RPS26 SSPN PPDPF MBD5 S100A4 CD46 STARD13 COL14A1 SPIDR CNN2 ERP29 TWIST1 PRKAR1A MED13 CYSTM1 HSPE1 RBBP6 COMMD1 VAMP5 TIMP3 CDV3 ZNF521 MYL12A ZFHX4 ZNF106 RPS7 GOLGA4 ARHGEF12 ROCK2 PEBP1 VCAN PLAAT4 DDX24 S100A10 MYL9 SNX3 RTN3 CTNNB1 CCDC91 ZFHX3 SEL1L YWHAE PRDM2 PRICKLE1 RPL24 KIF5B GNB1 BSG UFC1 PMP22 NFE2L2 RPS15 TRPS1 BPTF FKBP5 POLR2I TJP1 RABGAP1L KRT14 CLDND1 LRRFIP1 CTNNAL1 PSMD7 PPT1 ATP5MF COMMD6 TUBA1A TRAPPC3 NOTCH2 POMP ETHE1 KRT13 ID3 MAST4 COXFA4 HDLBP DYNLRB1 RPL37A MYL12B EIF1 UBC LGALS3BP SNX6 EEF1B2 ITGAV HES1 LAMB1 FKBP14 ATP1B3 ZC3H13 SNRPG ATP5F1D ATP5MC2 TTC28 CCNI RPS4Y1 MXRA8 CLASP1 PIK3R1 SEC61A1 UTRN ZMYM2 S100A13 BAD EIF3I CLU COX4I1 RPL18A MRPS33 UBE2E1 MRPL41 TCEAL9 CPNE3 DDX18 SSH2 TMEM14B TUBA1C BANF1 KDM2A ATXN1 EIF3D HNRNPH1 RPL37 GXYLT2 MRPL20 TNFRSF1A MICOS10 PPIL4 GNG5 PLXDC2 ACTB SARAF BCCIP RHOBTB3 ATP6V1D CCDC47 ANXA1 HEBP2 CEBPD PPP1R15A SRI RPS27 DNAJC15 ARB2A YY1 ROBO1 SERPINB6 SUMO2 IMMP2L ERRFI1 BTF3 GPX4 CACNA1C LAMA4 AHR SCAF11 PPIG SEPTIN11 CNIH1 RAP1A FYN PCBP2 DKK3 NINJ1 CLK1 OST4 GLG1 COL6A1 NDUFA5 PLSCR4 BNC2 MT-CO3 TFG KAT6A PSMB3 CHSY3 PUM2 TRPM7 AMBRA1 MSRB3 LDHB ATP5MC3 APP GAS1 HPF1 TMED10 ARGLU1 AHNAK SULF1 SPART ASCC3 ADD1 SCP2 CTHRC1 NOP58 NUTF2 CDKN1A TRMT112 ACTN4 SAR1A RAB14 NCKAP1 SDCCAG8 NUB1 RNH1 RANBP9 SIPA1L1 PLEKHA5 SPCS3 RBPJ PLD3 TSPO RNASEK SERINC5 ACSL3 HNRNPDL CBLB CDC5L SH3GLB1 ATP5PO SELENOH CRTAP MT-CO2 MYL6 HCFC1R1 TMEM9 CACYBP ACTR2 PTPN12 SF3B6 ASXL1 RPS28 RBPMS ZNF609 TPM1 PERP SSR4 REV3L TMEM147 CTNNA1 VPS13B PDLIM5 CHST11 CEP112 STAT1 PLPP1 FSTL1 SERINC1 GOLGA5 MAGT1 BRD4 NDUFV2 MKLN1 RSU1 MRPL27 TXN2 TMSB4X RACK1 ZSWIM6 KHDRBS1 NUPR1 FKBP1A PSME1 CHD2 KIF13A LUC7L3 TTC1 KRT16 PALLD HEBP1 LAMTOR1 FTH1 COL4A2 PSMA3 ATP5MG DCN SMYD3 NCOA1 ATP5PD KMT2C ATP5F1B EIF4G3 SDC2 SVIL CTSB EML4 FHL2 SEC62 THBS1 HERC1 NICOL1 HSPB1 GPBP1 TRIR PSMA7 EYA2 RPL8 ASAP1 EEF1A1 TAPBP NCOA2 PKM UXT PAN3 PAFAH1B1 GNAQ ACTR10 COX7C TGFBR2 NUCLEOLIN FGF7 IQGAP1 TMOD3 LEPROT HNRNPA1 RPS16 EIF4H ARRDC3 RASSF8 FBXO42 HM13 NUMB UBE2A FER KLF12 WDR83OS DUSP1 NEGR1 DTWD1 ATP5IF1 RTRAF ANKRD17 ELL2 RNF7 FNDC1 FHL1 VPS29 MORF4L1 EIF3H IFI27 GTF3A DYNLL1 H3-3B SH3PXD2A RBM39 PLAC9 TMBIM4 INHBA ADAM10 LRBA ANKRD11 SLC25A3 PHPT1 KDELR2 KLF2 USP9X RAI14 RPS20 PRDX5 PSD3 TENM3

Column: mmc2.xlsx-Table_S6-Table_S6_M1_M2_Macrophage_Signature
Genes (10): CXCL10 IL12A CCL2 CXCL9 IL6 PTGS2 TNF IL23A IL1B CD80

Column: mmc2.xlsx-Table_S6-Unnamed_1
Genes (10): MRC1 TGFB1 IL4R CHI3L1 ARG1 CCL18 CCL22 PPARG IL10 CD163
